Gene lists read by software from the paper's tables and supplementary files (Rummagene). Names were converted to human gene symbols, whatever the organism studied; row order is not kept.

Genes (24): SLC39A8, MC4R, MLLT10, SCARB2, ADCY3, QPCTL, GRP, ATP2A1, MAP2K5, GNPDA2, GNAT2, ZC3HAV1, ERBB4, TOMM40, KCNK3, SEC16B, BDNF, POC5, TRAF3, GIPR, HIP1, PPARG, FTO, TCF7L2
Column: DataSheet1.docx-7-Nearest_gene3
Caption: Click here for additional data file

Paper: PMC8855149
